Paper: PMC11211773
Gene lists read by software from the paper's tables and supplementary files (Rummagene). Names were converted to human gene symbols, whatever the organism studied; row order is not kept.

Column: scdxxbyxb-55-3-619.nxml-表_1-Gene
Genes (8): FASN CCND1 ACACA MYC SFRP2 SLC2A1 CSN1S1 CSN2
